Source: Rummagene, which extracts columns of genes from supplementary tables. Genes are given as human symbols even where the study used another organism, and not in the table's order.

Genes (6): CAPN3 CREB3L1 DOC2B LIN7A SLC41A2 TRAPPC9
Column: media-6.csv--Unnamed_1738

Genes (6): ACVR1B DOC2A IQGAP1 PCBD2 SLC4A9 UBL4A
Column: media-6.csv--Unnamed_1739

Genes (6): FAM120B NRP2 PRAM1 SH3BGRL2 TKTL1 USP10
Column: media-6.csv--Unnamed_1740

Genes (6): CAPS FMNL3 JAM3 NRP1 QRFPR SPIRE2
Column: media-6.csv--Unnamed_1741

Genes (6): ARID1A BCAR3 CERS5 FERMT3 JPH4 KYAT1
Column: media-6.csv--Unnamed_1742

Genes (6): ACAD11 CUL4A DPP9 DYSF NRIP2 SYNGAP1
Column: media-6.csv--Unnamed_1743

Genes (6): CD84 COLQ CRISPLD2 PLPP5 RGN USP42
Column: media-6.csv--Unnamed_1744

Genes (6): GHDC GMPS MTMR7 TRRAP YPEL3 ZNRF3
Column: media-6.csv--Unnamed_1745

Genes (6): ACOX2 EVA1A HYAL3 MCM8 MTA1 TMEM11
Column: media-6.csv--Unnamed_1746

Genes (6): CAST CUL3 INHBE L3MBTL4 SOCS2 SYDE2
Column: media-6.csv--Unnamed_1747

Genes (6): ACOX3 ATP6V0D1 GGH KAT8 RIOK1 ZC3H8
Column: media-6.csv--Unnamed_1748

Genes (6): AXIN1 CFLAR HOPX PPP1R1B SEC22C SLC25A18
Column: media-6.csv--Unnamed_1749

Genes (6): ARID5B ATG10 AXIN2 CCN4 CDIN1 SCARF2
Column: media-6.csv--Unnamed_1750

Genes (6): ANXA9 BRAP CUL2 ITCH PROM1 SLC16A5
Column: media-6.csv--Unnamed_1751

Genes (6): ACSS1 BLTP1 CDC45 GRWD1 KSR1 SLC16A3
Column: media-6.csv--Unnamed_1752

Genes (6): ANKRD13A ASCC2 CAPZB CUL1 PDLIM1 ZNF484
Column: media-6.csv--Unnamed_1753

Genes (6): CNOT9 FZD6 LONP2 NLRC5 PGBD1 TSC22D1
Column: media-6.csv--Unnamed_1754

Genes (6): ANTXR1 FZD9 MAK16 NR1I2 SLC39A13 TAS1R3
Column: media-6.csv--Unnamed_1755

Genes (6): ATRN GFI1B P2RX6 PROZ RBP5 STX7
Column: media-6.csv--Unnamed_1756

Genes (6): CARS1 LOXL4 MAP1LC3A MSANTD3 RBM4B WHR1
Column: media-6.csv--Unnamed_1757

Genes (6): CCKAR ELMOD3 FOXN1 FRMD8 R3HDM4 TCF7L1
Column: media-6.csv--Unnamed_1758

Genes (6): ADPGK AIFM1 LDB1 MAD1L1 SLC12A8 SLC49A3
Column: media-6.csv--Unnamed_1759

Genes (6): CHD6 DERL3 ESYT3 GNPTG GSG1 PER3
Column: media-6.csv--Unnamed_1760

Genes (6): DRC3 KCNQ4 MINDY4 PER2 TAF3 TTF2
Column: media-6.csv--Unnamed_1761

Genes (6): CDCA3 DDX60L FAR1 SYNJ1 TMEM120A TPST2
Column: media-6.csv--Unnamed_1762

Genes (6): BFSP2 CASR KATNAL2 RAB34 RRP9 ST3GAL5
Column: media-6.csv--Unnamed_1763

Genes (6): ANKRD40 ARHGAP24 GPR61 IER3 METTL25 TPST1
Column: media-6.csv--Unnamed_1764

Genes (6): ARHGEF1 EPPK1 PARD6B SETD3 SYNJ2 TBC1D10A
Column: media-6.csv--Unnamed_1765

Genes (6): BCO2 CASP2 CBFA2T2 CDC123 USP48 ZGPAT
Column: media-6.csv--Unnamed_1766

Genes (6): ARHGEF7 ATG12 H3C6 KLF11 MEX3B SLC25A2
Column: media-6.csv--Unnamed_1767

Genes (6): KIRREL3 ODAD4 PRSS27 RRP36 SESTD1 ZNF541
Column: media-6.csv--Unnamed_1768

Genes (6): BTF3L4 FAM110A FGFBP2 KRABD3 SPHK1 TMEM117
Column: media-6.csv--Unnamed_1769

Genes (6): AIF1L DRC9 NTNG2 SNX25 SQSTM1 SYNGR3
Column: media-6.csv--Unnamed_1770

Genes (6): AFAP1L2 KCTD10 RCCD1 RILP SGPL1 ZMYND15
Column: media-6.csv--Unnamed_1771

Genes (6): CDC16 COG3 DRC7 IL38 KRTAP3-1 SYNGR2
Column: media-6.csv--Unnamed_1772

Genes (6): LRRC8C NAE1 PLA2G12B RNF185 STARD3NL UCK1
Column: media-6.csv--Unnamed_1773

Genes (6): DGAT2 PKDCC STK40 TAX1BP1 TMUB1 TRAF7
Column: media-6.csv--Unnamed_1774

Genes (6): CTDP1 EBPL KRIT1 MAF1 RASSF5 SPRTN
Column: media-6.csv--Unnamed_1775

Genes (6): BCL2L12 COL23A1 EIF2B3 GLYR1 HDAC10 RHBDD1
Column: media-6.csv--Unnamed_1776

Genes (6): ATP13A4 EIF2B5 PCED1B RNASE7 RTP3 TM2D1
Column: media-6.csv--Unnamed_1777

Genes (6): ANKRD44 BBOX1 CCM2 CPNE3 GLIS2 IMMP2L
Column: media-6.csv--Unnamed_1778

Genes (6): BUD31 PIP5K1B RASL10B USP32 ZCCHC9 ZMIZ2
Column: media-6.csv--Unnamed_1779

Genes (6): CHURC1 H4C3 MTMR3 SLC4A11 TRIM55 ZDHHC18
Column: media-6.csv--Unnamed_1780

Genes (5): MRI1 MTMR2 NEXN PIP4K2B SELENOO
Column: media-6.csv--Unnamed_1781

Genes (6): ACTN3 ATPAF2 CCDC3 KDM2B PLA2G6 PSD2
Column: media-6.csv--Unnamed_1782

Genes (6): CPNE1 DYNLRB2 EBAG9 LTBP4 SLC9A7 SPNS1
Column: media-6.csv--Unnamed_1783

Genes (6): AP1G2 DYNLRB1 FAM234A FKBP6 NLRP12 SLF1
Column: media-6.csv--Unnamed_1784

Genes (6): ACCS AP1M1 CCDC8 MYADM SGIP1 TLN2
Column: media-6.csv--Unnamed_1785

Genes (6): CENPL ENDOU GARNL3 HINT2 MS4A8 NCALD
Column: media-6.csv--Unnamed_1786

Genes (6): ARB2A CAMKK1 CRISPLD1 MCEE SGCE SMDT1
Column: media-6.csv--Unnamed_1787

Genes (6): CACNA1I CD99L2 FLYWCH1 LOXL3 PLA2G10 SCAF11
Column: media-6.csv--Unnamed_1788

Genes (6): ABHD1 BRIP1 CACNA1H MYOM2 RPS6KL1 TCHP
Column: media-6.csv--Unnamed_1789

Genes (6): CACNA1G CREB3L3 IL33R PSMG3 TMPRSS13 TRAPPC9
Column: media-6.csv--Unnamed_1790

Genes (6): CAT HERC3 HSDL2 OBSCN SLC4A9 YTHDC1
Column: media-6.csv--Unnamed_1791

Genes (6): CCNC EMILIN2 HAGHL MIDEAS SH3BGRL2 SORBS2
Column: media-6.csv--Unnamed_1792

Genes (6): COX4I2 HERC2 JAM3 MAP3K13 QNG1 SPARCL1
Column: media-6.csv--Unnamed_1793

Genes (6): CABLES1 CHCHD5 FERMT3 GPT2 HERC1 SPOP
Column: media-6.csv--Unnamed_1794

Genes (6): BSN KATNAL1 LNX1 NRIP2 NXPE3 ZNF282
Column: media-6.csv--Unnamed_1795

Genes (6): ADGRV1 CARD19 CRISPLD2 MBD4 OSMR PLEKHA8
Column: media-6.csv--Unnamed_1796

Genes (6): DTNBP1 MYLK3 POLDIP3 PRRC2B SKAP2 YPEL3
Column: media-6.csv--Unnamed_1797

Genes (6): ARHGEF2 CNDP1 FHIP1B FUBP3 HYAL3 SLC25A33
Column: media-6.csv--Unnamed_1798

Genes (6): CCND2 DNAJC30 INHBE RASSF9 SLC10A7 UNC119B
Column: media-6.csv--Unnamed_1799

Genes (6): EXOC3L4 MYCBPAP POFUT3 RIOK1 STK24 TOP3B
Column: media-6.csv--Unnamed_1800

Genes (6): ANKRD27 AP3D1 B3GNT9 BTBD10 SLC25A18 WDR20
Column: media-6.csv--Unnamed_1801

Genes (6): AKAP19 ATG10 BTRC CALML4 CDC42BPA ULK1
Column: media-6.csv--Unnamed_1802

Genes (6): CCND3 CRACR2A ENKD1 ITCH RFT1 RNF135
Column: media-6.csv--Unnamed_1803

Genes (6): FBXO30 GPR65 GRWD1 P4HA2 SLC24A1 TMEM79
Column: media-6.csv--Unnamed_1804

Genes (6): ARL6 EIF1AD KMT5C TTC5 USP13 ZNF484
Column: media-6.csv--Unnamed_1805

Genes (6): FDXACB1 HPS4 LONP2 TMEM175 TUBA1C USP44
Column: media-6.csv--Unnamed_1806

Genes (6): C11orf52 NAV3 PYROXD2 SLC41A2 TAS1R3 ZDHHC16
Column: media-6.csv--Unnamed_1807

Genes (6): CD247 DRC8 NAV1 PCBD2 RBP5 SLC67A2
Column: media-6.csv--Unnamed_1808

Genes (6): COG7 ING5 NAV2 OFD1 PRAM1 RBM4B
Column: media-6.csv--Unnamed_1809

Genes (6): ABCC10 FRMD8 KCNAB3 PLCD4 QRFPR WDR83
Column: media-6.csv--Unnamed_1810

Genes (6): BCAR3 FGD3 MAD1L1 MYOZ3 RTN4IP1 UTP23
Column: media-6.csv--Unnamed_1811

Genes (6): ACAD11 ATG16L2 DCLK1 ESYT3 GINS4 LMNB2
Column: media-6.csv--Unnamed_1812

Genes (6): CEP78 FCRLA LLPH MVB12B SNX29 TAF3
Column: media-6.csv--Unnamed_1813

Genes (6): ADTRP CASP10 KLHL6 TMEM120A USP42 ZMYM4
Column: media-6.csv--Unnamed_1814

Genes (6): ABHD14B LRRFIP1 RAB34 SEC16B UQCC2 ZNRF3
Column: media-6.csv--Unnamed_1815

Genes (6): CHCHD6 EVA1A GPR61 LRRFIP2 STBD1 ZNF496
Column: media-6.csv--Unnamed_1816

Genes (6): DYNC2I2 GALR3 INTS4 NUDT22 SYDE2 TBC1D10A
Column: media-6.csv--Unnamed_1817

Genes (6): BCO2 KAT8 OXNAD1 PYM1 UBE3B ZNF503
Column: media-6.csv--Unnamed_1818

Genes (6): BMERB1 LGI1 LRCH3 NUDT16L1 PPP1R1B SLC25A2
Column: media-6.csv--Unnamed_1819

Genes (6): ARID5B AURKB KLHL22 NR0B2 PGLYRP1 PRSS27
Column: media-6.csv--Unnamed_1820

Genes (6): ANXA9 CHLSN FGFBP2 PAPLN TMEM25 XPR1
Column: media-6.csv--Unnamed_1821

Genes (6): BLTP1 LARGE1 LIMD1 PTPN5 SNX25 VPS25
Column: media-6.csv--Unnamed_1822

Genes (6): ASCC2 CBR4 KCTD10 MTSS2 TMEM107 TNFSF18
Column: media-6.csv--Unnamed_1823

Genes (6): AGBL4 KALRN KRTAP3-1 MON1A NLRC5 TMEM88
Column: media-6.csv--Unnamed_1824

Genes (6): ANTXR1 CMSS1 ORAI1 RSPRY1 STARD3NL VAPB
Column: media-6.csv--Unnamed_1825

Genes (6): ACBD6 DPH6 STK40 STX7 VAPA ZBTB45
Column: media-6.csv--Unnamed_1826

Genes (6): CDKL2 LOXL4 MFSD2A SARNP SPRTN UBTD2
Column: media-6.csv--Unnamed_1827

Genes (6): ACVR1 ELMOD3 HDAC10 MYO18A RPUSD4 ZBED3
Column: media-6.csv--Unnamed_1828

Genes (6): AIFM2 MAGI1 SLC49A3 SYT8 TM2D1 ZNF414
Column: media-6.csv--Unnamed_1829

Genes (5): ADO IMMP2L MCRIP2 RCSD1 UBE3D
Column: media-6.csv--Unnamed_1830

Genes (6): CCNG2 CHD6 DLGAP2 PCGF5 PIP5K1B ZSCAN10
Column: media-6.csv--Unnamed_1831

Genes (6): AKT1S1 DLGAP1 PHLDB2 POMGNT2 SLC4A11 TMEM164
Column: media-6.csv--Unnamed_1832

Genes (6): CAPN13 FAR1 LINGO1 PIP4K2B TMEM101 TMEM250
Column: media-6.csv--Unnamed_1833

Genes (6): BFSP2 CD6 MIGA2 PLA2G6 RECK TAF1C
Column: media-6.csv--Unnamed_1834

Genes (6): COG8 FYRD1 KCNH7 RAB11B SETD3 SPNS1
Column: media-6.csv--Unnamed_1835

Genes (6): BTBD6 FAM234A SOAT2 TMEM129 TMTC4 USP48
Column: media-6.csv--Unnamed_1836

Genes (6): CAVIN2 CCDC8 DLG5 MEX3B NFATC2IP TAF1B
Column: media-6.csv--Unnamed_1837

Genes (6): CEP89 MEX3A NCALD RASAL1 TAF1A ZNF541
Column: media-6.csv--Unnamed_1838

Genes (6): ARB2A HOOK3 MPZL1 STRADA TMEM117 ZNF341
Column: media-6.csv--Unnamed_1839

Genes (6): AOPEP C1orf105 DRC9 MAP3K14 NSMAF PLA2G10
Column: media-6.csv--Unnamed_1840

Genes (6): BRIP1 CASQ1 CRB3 MAP4K3 SOCS3 ZMYND15
Column: media-6.csv--Unnamed_1841

Genes (6): CCPG1 CLIC3 DRC7 NCK2 TMEM87B TMPRSS13
Column: media-6.csv--Unnamed_1842

Genes (6): BRSK2 CYSTM1 LRRC8C OBSCN PXYLP1 SLC35B4
Column: media-6.csv--Unnamed_1843

Genes (6): ATOH8 EMILIN2 GNPAT MRRF TRAF7 UNC5A
Column: media-6.csv--Unnamed_1844

Genes (6): HIP1R MAF1 NOG PROK1 SPARCL1 UTP4
Column: media-6.csv--Unnamed_1845

Genes (6): CARD11 CHMP4C OTULIN RHBDD1 SPOP SPRYD3
Column: media-6.csv--Unnamed_1846

Genes (6): ATP13A4 DHRS3 DYRK3 FIBCD1 KATNAL1 KLHL13
Column: media-6.csv--Unnamed_1847

Genes (6): ADGRV1 BAZ1B BBOX1 NUMBL RAB11FIP4 RAB2B
Column: media-6.csv--Unnamed_1848

Genes (6): CACNA2D2 DTNBP1 MAML2 RITA1 TP53I13 ZCCHC9
Column: media-6.csv--Unnamed_1849

Genes (6): AIMP1 DOT1L FHIP1B ZDHHC18 ZFYVE19 ZNF616
Column: media-6.csv--Unnamed_1850

Genes (6): BICDL1 LZTS2 MRI1 SLC10A7 THAP3 ZNRF1
Column: media-6.csv--Unnamed_1851

Genes (6): ABLIM2 EXOC3L2 HSH2D MYCBPAP PSD2 TSPOAP1
Column: media-6.csv--Unnamed_1852

Genes (6): ABHD13 ANKRD27 FANK1 FER1L5 L3MBTL3 LTBP4
Column: media-6.csv--Unnamed_1853

Genes (6): CTU1 MFHAS1 NEURL4 SLF1 TIGD5 ULK1
Column: media-6.csv--Unnamed_1854

Genes (6): ASB16 ENKD1 PPFIBP2 SEMA5A SGIP1 SLX4
Column: media-6.csv--Unnamed_1855

Genes (6): FBXO30 GARNL3 MED30 MEGF11 MOB1B TNS4
Column: media-6.csv--Unnamed_1856

Genes (6): ARL6 CAMKK1 CGNL1 MCFD2 MEGF10 PDLIM7
Column: media-6.csv--Unnamed_1857

Genes (6): BMF FBN3 RELT SLC37A3 TIMM50 USP44
Column: media-6.csv--Unnamed_1858

Genes (6): DOC2B FLYWCH1 MAPKAPK2 SLC41A2 SPAG9 SYTL1
Column: media-6.csv--Unnamed_1859

Genes (6): BTAF1 CYTH3 DOC2A PCBD2 TCHP UBASH3B
Column: media-6.csv--Unnamed_1860

Genes (6): ERI1 FAM120B HSDL2 MGME1 PPFIBP1 PRAM1
Column: media-6.csv--Unnamed_1861

Genes (6): CHCHD5 CYTH1 FBXL20 QRFPR SH2D2A SPIRE2
Column: media-6.csv--Unnamed_1862

Genes (6): AJUBA BCAR3 DTD1 JPH4 PSTPIP2 ZNF282
Column: media-6.csv--Unnamed_1863

Genes (6): ACAD11 CARD19 CUL4A ITGB1BP1 PSTPIP1 TOX2
Column: media-6.csv--Unnamed_1864

Genes (6): ARRDC1 CEP78 DISP1 GPRC5A PLPP5 POLDIP3
Column: media-6.csv--Unnamed_1865

Genes (6): DPH7 FRMD5 GHDC SLC25A33 USP42 YIF1B
Column: media-6.csv--Unnamed_1866

Genes (6): DNAJC30 DNER MCM8 MLIP RANBP3 ZNRF3
Column: media-6.csv--Unnamed_1867

Genes (5): BPIFB1 CUL3 EVA1A SHF STK24
Column: media-6.csv--Unnamed_1868

Genes (6): BTBD10 COPB2 DUOXA1 SACK1A SYDE2 ZC3H8
Column: media-6.csv--Unnamed_1869

Genes (6): AKAP19 ARHGAP19 HOPX KAT8 STPG1 WDR46
Column: media-6.csv--Unnamed_1870

Genes (6): CDIN1 MAP7 PPP1R1B RBM17 RNF135 ZBTB22
Column: media-6.csv--Unnamed_1871

Genes (6): ARID5B CD9 CUL2 NFS1 PIGY TMEM79
Column: media-6.csv--Unnamed_1872

Genes (6): ACSS1 ANXA9 EIF1AD PPFIA1 PRC1 ZNF276
Column: media-6.csv--Unnamed_1873

Genes (6): BLTP1 CUL1 GPR37L1 MCU PHYKPL TMEM175
Column: media-6.csv--Unnamed_1874

Genes (6): ASCC2 PGBD1 REEP6 SLC43A1 SLC7A6 ZDHHC16
Column: media-6.csv--Unnamed_1875

Genes (6): ADGRG1 DRC8 MAK16 NLRC5 SLC13A2 SLC35D4
Column: media-6.csv--Unnamed_1876

Genes (6): ANTXR1 ATRN ING5 PAPSS2 PKP4 UBE2Q2
Column: media-6.csv--Unnamed_1877

Genes (6): GPR52 MAP1LC3A PAPSS1 REPS1 STX7 WDR83
Column: media-6.csv--Unnamed_1878

Genes (6): FOXN1 LOXL4 PIK3R3 S1PR2 STARD13 UTP23
Column: media-6.csv--Unnamed_1879

Genes (6): CNTNAP1 ELMOD3 GINS4 PIAS2 SLC12A8 SRSF11
Column: media-6.csv--Unnamed_1880

Genes (6): COX19 ENC1 GNPTG LLPH PEX11G SLC49A3
Column: media-6.csv--Unnamed_1881

Genes (5): ACVR2B CASP10 KCNAB2 MAP3K6 TTF2
Column: media-6.csv--Unnamed_1882

Genes (6): B3GNT7 CHD6 IKBKG TPST2 UQCC2 ZNF486
Column: media-6.csv--Unnamed_1883

Genes (6): CASR CHCHD6 COQ10A GAS7 PPP1R3E TMEM164
Column: media-6.csv--Unnamed_1884

Genes (6): DGKZ FAR1 LRSAM1 NUDT22 SOCS6 TPST1
Column: media-6.csv--Unnamed_1885

Genes (6): ASH2L BFSP2 DGKE NEURL3 PARD6B PYM1
Column: media-6.csv--Unnamed_1886

Genes (6): CLDN10 DGKD KCNG4 NUDT16L1 SETD3 ZGPAT
Column: media-6.csv--Unnamed_1887

Genes (6): CLDN8 CST7 KCNB2 KLF11 NR0B2 USP48
Column: media-6.csv--Unnamed_1888

Genes (6): CLDN6 COL27A1 KIRREL3 MEX3B ORAI3 VPS25
Column: media-6.csv--Unnamed_1889

Genes (6): FBF1 KRABD3 MMP20 PYGO2 TMEM107 ZNF541
Column: media-6.csv--Unnamed_1890

Genes (6): LDB2 MON1A OLFM2 PAQR8 TMEM117 ZNF469
Column: media-6.csv--Unnamed_1891

Genes (6): ACBD6 CLDN9 CPZ DRC9 NREP NTNG2
Column: media-6.csv--Unnamed_1892

Genes (6): ABCC11 PTER SARNP TNRC18 ZMYND15 ZNF598
Column: media-6.csv--Unnamed_1893

Genes (6): AFAP1L2 CHST1 DRC7 SPOCD1 TRIP12 ZBED3
Column: media-6.csv--Unnamed_1894

Genes (6): CBX4 IL38 LRRC8C SPSB3 TRIP11 ZNF414
Column: media-6.csv--Unnamed_1895

Genes (6): IL33 MCRIP2 PGAP3 PLA2G12B SHANK3 TRAF7
Column: media-6.csv--Unnamed_1896

Genes (6): DGAT2 MAF1 PCGF5 TRIP10 ZCCHC3 ZNF697
Column: media-6.csv--Unnamed_1897

Genes (6): COA8 EBPL MYLK2 ODAD1 PKMYT1 RHBDD1
Column: media-6.csv--Unnamed_1898

Genes (6): AKT1S1 ATP13A4 GLYR1 PIGQ STRIP1 TRIP4
Column: media-6.csv--Unnamed_1899

Genes (6): BBOX1 BCAS1 ESAM GTF3C4 RNASE7 TMEM101
Column: media-6.csv--Unnamed_1900

Genes (6): ADCK2 B4GALT6 GLIS2 MICALL1 RECK ZCCHC9
Column: media-6.csv--Unnamed_1901

Genes (6): CD163 COG8 SLX9 USP14 USP32 ZDHHC18
Column: media-6.csv--Unnamed_1902

Genes (6): HAUS8 MRI1 RGS8 SOAT2 TRIM55 ZNF251
Column: media-6.csv--Unnamed_1903

Genes (5): AGPS B4GALT5 CAVIN2 PSD2 USP2
Column: media-6.csv--Unnamed_1904

Genes (6): CNOT8 EAF1 KDM2B KIFC2 LTBP4 RASAL1
Column: media-6.csv--Unnamed_1905

Genes (6): CREB3L1 DNAJC14 HOOK3 SLC9A7 SLF1 TAOK2
Column: media-6.csv--Unnamed_1906

Genes (6): ACVR1B FKBP6 NHERF2 NKD1 NSMAF SGIP1
Column: media-6.csv--Unnamed_1907

Genes (6): ACCS CASQ1 GARNL3 PPFIA3 SLIT2 USP10
Column: media-6.csv--Unnamed_1908

Genes (6): CAMKK1 FMNL3 HINT2 NCK2 SLC45A3 ZFAND4
Column: media-6.csv--Unnamed_1909

Genes (6): CERS5 CYSTM1 ITGBL1 MCEE SLC37A3 STON2
Column: media-6.csv--Unnamed_1910

Genes (6): CACNA2D4 FLYWCH1 GNPAT HELZ2 LOXL3 RGN
Column: media-6.csv--Unnamed_1911

Genes (6): ABHD1 FBXO44 KNDC1 MTMR7 PROK1 TCHP
Column: media-6.csv--Unnamed_1912

Genes (6): CARD11 CNTNAP4 CPNE6 CREB3L3 MTA1 PSMG3
Column: media-6.csv--Unnamed_1913

Genes (6): CAT DYRK3 HSDL2 ITPRIP L3MBTL4 TADA2B
Column: media-6.csv--Unnamed_1914

Genes (6): ATP6V0D1 CNOT12 QNG1 RAB11FIP4 SORBS2 TBCK
Column: media-6.csv--Unnamed_1915

Genes (6): CHCHD5 CIPC COX4I2 MAML2 SEC22C TJAP1
Column: media-6.csv--Unnamed_1916

Genes (6): DIXDC1 FRMPD3 GPT2 KL SCARF2 ZNF282
Column: media-6.csv--Unnamed_1917

Genes (6): ARHGAP18 CARD19 DOT1L LNX1 SLC16A5 TANC1
Column: media-6.csv--Unnamed_1918

Genes (6): CADPS2 FHDC1 LZTS2 PLEKHA8 POLDIP3 SLC16A4
Column: media-6.csv--Unnamed_1919

Genes (6): ABLIM2 PRRC2B RAB9A SLC16A3 SLC25A33 SSH2
Column: media-6.csv--Unnamed_1920

Genes (6): CNDP1 DNAJC30 FCN3 L3MBTL3 NHERF1 PDLIM1
Column: media-6.csv--Unnamed_1921

Genes (6): CNOT9 GFM1 KIF3B NEURL4 STK24 UNC119B
Column: media-6.csv--Unnamed_1922

Genes (6): BTBD10 MAPKAPK5 POFUT3 SLC39A13 SLX4 ZFYVE9
Column: media-6.csv--Unnamed_1923

Genes (6): AKAP19 B3GNT9 COX5A MEGF11 P2RX6 SCRT2
Column: media-6.csv--Unnamed_1924

Genes (6): BHLHE40 CDC42BPA MEGF10 NRXN1 RNF135 TMEM259
Column: media-6.csv--Unnamed_1925

Genes (6): AIFM1 CRACR2A FBN3 NRXN2 PIAS1 TMEM79
Column: media-6.csv--Unnamed_1926

Genes (6): CDC14B DERL3 DOC2B EIF1AD GPR65 GRHPR
Column: media-6.csv--Unnamed_1927

Genes (6): CDC14A DOC2A KCNQ4 KMT5C OTOF TMEM175
Column: media-6.csv--Unnamed_1928

Genes (5): COG1 FAM120B TCAP TUBA1C ZDHHC16
Column: media-6.csv--Unnamed_1929

Genes (6): DRC8 PRPF18 PYROXD2 RRP9 SPIRE2 TGFBRAP1
Column: media-6.csv--Unnamed_1930

Genes (6): HS6ST1 ING5 JPH4 SLC67A2 THOC5 UAP1L1
Column: media-6.csv--Unnamed_1931

Genes (6): ARHGEF1 CPA5 CUL4A OFD1 WDR83 YARS1
Column: media-6.csv--Unnamed_1932

Genes (6): CBFA2T2 FOXP2 PDXK PLCD4 PLPP5 UTP23
Column: media-6.csv--Unnamed_1933

Genes (6): ATG12 GHDC GINS4 MADD RTN4IP1 STOML1
Column: media-6.csv--Unnamed_1934

Genes (6): ACVRL1 CAV1 LLPH LMNB2 MCM8 SESTD1
Column: media-6.csv--Unnamed_1935

Genes (6): CASK CASP10 CUL3 FCRLA RECQL5 SYNGR3
Column: media-6.csv--Unnamed_1936

Genes (6): ADTRP PIGS RCCD1 STK16 UQCC2 ZC3H8
Column: media-6.csv--Unnamed_1937

Genes (6): ABHD14B CHCHD6 HOPX SYNGR2 TMEFF1 TTYH2
Column: media-6.csv--Unnamed_1938

Genes (6): CDIN1 NUDT22 RNF185 SCARF1 SELENOF ZNF496
Column: media-6.csv--Unnamed_1939

Genes (6): CAV2 CUL2 GALR3 HTRA3 PKDCC PYM1
Column: media-6.csv--Unnamed_1940

Genes (6): ACSS1 CTDP1 LY6D NUDT16L1 SYAP1 ZNF503
Column: media-6.csv--Unnamed_1941

Genes (6): COL23A1 CUL1 LRCH3 NR0B2 RUNX2 ZRANB2
Column: media-6.csv--Unnamed_1942

Genes (6): KLHL22 PGBD1 PLXNA4 SFXN1 SLC25A12 VPS25
Column: media-6.csv--Unnamed_1943

Genes (6): HSPB9 MAK16 RASL10B RUVBL1 TMEM107 TMEM25
Column: media-6.csv--Unnamed_1944

Genes (6): ATRN CHURC1 KLF7 MON1A PTPN5 SFXN5
Column: media-6.csv--Unnamed_1945

Genes (6): ACBD6 CBR4 DEPDC7 MAP1LC3A RUNX1 SNRNP40
Column: media-6.csv--Unnamed_1946

Genes (6): AGBL4 FOXN1 NEXN ORMDL1 PLPP1 SARNP
Column: media-6.csv--Unnamed_1947

Genes (6): ATPAF2 MED21 ORAI1 PLPP3 SLC12A8 ZBED3
Column: media-6.csv--Unnamed_1948

Genes (6): EBAG9 GNPTG RUNX1T1 SYTL3 ZBTB45 ZNF414
Column: media-6.csv--Unnamed_1949

Genes (6): ENTREP1 MCRIP2 MFSD2A NLRP12 NPFF TTF2
Column: media-6.csv--Unnamed_1950

Genes (6): CDK13 MYADM PCGF5 RPUSD4 TJP2 TPST2
Column: media-6.csv--Unnamed_1951

Genes (6): ABCC12 AIFM2 CASR CENPL COA8 PDE8B
Column: media-6.csv--Unnamed_1952

Genes (6): ADO AKT1S1 CD86 PSMG1 SMDT1 TPST1
Column: media-6.csv--Unnamed_1953

Genes (6): CYP7B1 PARD6B SCAF11 TMEM101 TP63 ZSCAN10
Column: media-6.csv--Unnamed_1954

Genes (6): IL33R JRK NTN1 POMGNT2 RECK ZGPAT
Column: media-6.csv--Unnamed_1955

Genes (6): CBFA2T3 COG8 KLF11 LINGO1 TP53INP1 YTHDC1
Column: media-6.csv--Unnamed_1956

Genes (6): CDYL HSD17B6 KIRREL3 MIDEAS MIGA2 SOAT2
Column: media-6.csv--Unnamed_1957

Genes (6): ABCG2 CAVIN2 FNDC1 FYRD1 MAP3K13 SKAP1
Column: media-6.csv--Unnamed_1958

Genes (6): CABLES1 DNAH17 RASAL1 TMTC4 TNFSF8 ZNF469
Column: media-6.csv--Unnamed_1959

Genes (6): CEP89 HOOK3 MED26 NTNG2 OSMR RTCA
Column: media-6.csv--Unnamed_1960

Genes (6): EIF4EBP3 MED27 MYLK3 NSMAF TNRC18 ZNF341
Column: media-6.csv--Unnamed_1961

Genes (6): AFAP1L2 AOPEP ARHGEF2 CASQ1 QKI RUNX3
Column: media-6.csv--Unnamed_1962

Genes (6): IL38 ITM2B MAP4K3 NCK2 PCDHGB4 RASSF9
Column: media-6.csv--Unnamed_1963

Genes (6): AIM2 CYSTM1 DCHS1 EXOC3L4 PLA2G12B SLC35B4
Column: media-6.csv--Unnamed_1964

Genes (6): ATOH8 DGAT2 GNPAT MAP4K4 PTCH2 WDR20
Column: media-6.csv--Unnamed_1965

Genes (6): EBPL EIF2AK3 KCNK5 PROK1 RFT1 UTP4
Column: media-6.csv--Unnamed_1966

Genes (6): ABCB11 CARD11 GLYR1 HOMER2 LRP11 SLC24A1
Column: media-6.csv--Unnamed_1967

Genes (6): DYRK3 HOMER1 NCOA1 RNASE7 TTC5 VCF1
Column: media-6.csv--Unnamed_1968

Genes (6): ARHGEF6 FDXACB1 FIBCD1 GLIS2 NUMB RAB11FIP4
Column: media-6.csv--Unnamed_1969

Genes (6): AKAP7 CD247 DYNLL1 MAML2 RAB2B USP32
Column: media-6.csv--Unnamed_1970

Genes (6): COG7 FRMPD3 IL27RA RITA1 TNKS TRIM55
Column: media-6.csv--Unnamed_1971

Genes (6): ALDH4A1 DOT1L KCNAB3 KDM2B SH3BP5 ZFYVE19
Column: media-6.csv--Unnamed_1972

Genes (6): DCLK1 LZTS2 PCYT1B SERPINA6 SLC9A7 ZNRF1
Column: media-6.csv--Unnamed_1973

Genes (6): ABLIM2 CD34 FKBP6 HSH2D IRS2 SLC25A51
Column: media-6.csv--Unnamed_1974

Genes (6): ABHD13 AKAP6 EIF3A HINT2 L3MBTL3 ZMYM4
Column: media-6.csv--Unnamed_1975

Genes (6): ATG5 EIF3B LRRFIP1 MCEE NEURL4 TIGD5
Column: media-6.csv--Unnamed_1976

Genes (6): EIF3D LOXL3 LRRFIP2 PPFIBP2 ROCK2 SLX4
Column: media-6.csv--Unnamed_1977

Genes (6): ABHD1 EIF3H INTS4 MAPK8IP1 MEGF11 TNS4
Column: media-6.csv--Unnamed_1978

Genes (6): CGNL1 CREB3L3 EIF3I LGI1 MEGF10 STX8
Column: media-6.csv--Unnamed_1979

Genes (6): AURKB CAT CBL FBN3 PGS1 RELT
Column: media-6.csv--Unnamed_1980

Genes (6): DOC2B SCARB1 SLC4A4 SORBS2 SYTL1 XPR1
Column: media-6.csv--Unnamed_1981

Genes (6): COX4I2 DOC2A EIF4G3 LARGE1 PSMF1 UBASH3B
Column: media-6.csv--Unnamed_1982

Genes (6): FAM120B GPT2 KIF23 MTSS2 PPFIBP1 VAMP4
Column: media-6.csv--Unnamed_1983

Genes (6): FBXL20 LNX1 SPIRE2 STX11 TBX4 TMEM88
Column: media-6.csv--Unnamed_1984

Genes (6): AJUBA BECN1 JPH4 PLEKHA8 SLC4A7 VAPB
Column: media-6.csv--Unnamed_1985

Genes (6): CBLB CNDP1 CUL4A SCARB2 TOX2 VAPA
Column: media-6.csv--Unnamed_1986

Genes (6): C1orf94 CD5L MAGED1 PEA15 PLPP5 UNC119B
Column: media-6.csv--Unnamed_1987

Genes (6): DISP1 GHDC HYAL2 MYO18A POFUT3 RPH3AL
Column: media-6.csv--Unnamed_1988

Genes (6): ADAMTS4 B3GNT9 DGAT1 FRMD5 MAGI1 MCM8
Column: media-6.csv--Unnamed_1989

Genes (6): ACTN1 ADAMTS2 CDC42BPA CUL3 RANBP3 RCSD1
Column: media-6.csv--Unnamed_1990

Genes (6): B4GALT4 CD37 CRACR2A DLGAP2 SACK1A ZC3H8
Column: media-6.csv--Unnamed_1991

Genes (6): ADAMTS1 ARHGAP19 B4GALT3 DLGAP1 GPR65 HOPX
Column: media-6.csv--Unnamed_1992

Genes (6): B4GALT2 CAPN13 CDIN1 FXR2 KMT5C RBM17
Column: media-6.csv--Unnamed_1993

Genes (6): B3GALNT1 CUL2 GLYATL1 PIGY SPTLC2 TUBA1C
Column: media-6.csv--Unnamed_1994

Genes (6): ACSS1 B3GALT2 CD6 GDF15 PPFIA1 PYROXD2
Column: media-6.csv--Unnamed_1995

Genes (6): B3GALT1 CUL1 PHYKPL RAB11B SLC67A2 TBPL1
Column: media-6.csv--Unnamed_1996

Genes (6): CD38 OFD1 PGBD1 SERPINH1 SLC43A1 TMEM129
Column: media-6.csv--Unnamed_1997

Genes (6): ABCC3 DLG5 MAK16 NPEPPS PLCD4 SLC35D4
Column: media-6.csv--Unnamed_1998

Genes (6): ATRN PKP4 RTN4IP1 SCAMP1 STRADA TRADD
Column: media-6.csv--Unnamed_1999

Genes (6): CRB3 LMNB2 MAP1LC3A MBTPS1 REPS1 TECR
Column: media-6.csv--Unnamed_2000

Genes (6): CCPG1 FCRLA FOXN1 SMIM3 SNX4 TMEM59
Column: media-6.csv--Unnamed_2001

Genes (6): ADTRP ENTPD1 PIK3R3 PXYLP1 SLC12A8 SNX3
Column: media-6.csv--Unnamed_2002

Genes (6): ABHD14B BAG3 CNTNAP1 GNPTG MRRF URI1
Column: media-6.csv--Unnamed_2003

Genes (6): CTNNAL1 ENC1 NOG PTGES TTF2 ZNF496
Column: media-6.csv--Unnamed_2004

Genes (6): ADAM19 CHMP4C EI24 GALR3 KCNAB2 TPST2
Column: media-6.csv--Unnamed_2005

Genes (6): CASR DHRS3 ENTPD2 GBF1 IKBKG ZNF503
Column: media-6.csv--Unnamed_2006

Genes (6): GAS7 LRCH3 MYOM1 SPECC1 TP53I3 TPST1
Column: media-6.csv--Unnamed_2007

Genes (6): DGKZ KLHL22 NRG2 NUMBL PARD6B RIPK1
Column: media-6.csv--Unnamed_2008

Genes (6): CACNA2D2 CRADD DGKE MACROH2A1 TMEM25 ZGPAT
Column: media-6.csv--Unnamed_2009

Genes (6): AIMP1 DGKD ENTPD3 KLF11 PTPN5 TNFSF13
Column: media-6.csv--Unnamed_2010

Genes (6): BICDL1 CBR4 CST7 H6PD KIRREL3 TNFSF12
Column: media-6.csv--Unnamed_2011

Genes (6): AGBL4 BCAR1 COL27A1 FNDC1 TNFSF9 TSPOAP1
Column: media-6.csv--Unnamed_2012

Genes (6): ADAM23 FANK1 FBF1 GTPBP1 KRABD3 ORAI1
Column: media-6.csv--Unnamed_2013

Genes (6): ADAM15 CEP41 G6PC3 PAQR8 ZBTB45 ZNF469
Column: media-6.csv--Unnamed_2014

Genes (6): ADAM9 CPZ GTF2IRD1 MFHAS1 MFSD2A NTNG2
Column: media-6.csv--Unnamed_2015

Genes (6): ABCC11 ASB16 CDS2 ENTPD5 RPUSD4 TNRC18
Column: media-6.csv--Unnamed_2016

Genes (6): AFAP1L2 AIFM2 CHST1 MOB1B NR1D1 PABPC4
Column: media-6.csv--Unnamed_2017

Genes (6): BABAM2 C1orf198 CBX4 IL38 PDLIM7 SNAP23
Column: media-6.csv--Unnamed_2018

Genes (6): ADO CDC42BPB NAPG PLA2G12B SHISAL1 TIMM50
Column: media-6.csv--Unnamed_2019

Genes (6): DGAT2 MAPKAPK2 NAPA SHANK3 SOX13 ZSCAN10
Column: media-6.csv--Unnamed_2020

Genes (6): CREB5 CYTH3 EBPL GGACT POMGNT2 ZCCHC3
Column: media-6.csv--Unnamed_2021

Genes (6): GLYR1 LINGO1 MAD2L1BP MATN4 MGME1 MYLK2
Column: media-6.csv--Unnamed_2022

Genes (6): CYTH1 MIGA2 PRDX6 RGS9 RNASE7 STRIP1
Column: media-6.csv--Unnamed_2023

Genes (6): DLK1 DTD1 FYRD1 GLIS2 MICALL1 WTAP
Column: media-6.csv--Unnamed_2024

Genes (6): AKAP12 FBP2 ITGB1BP1 SLX9 TMTC4 USP32
Column: media-6.csv--Unnamed_2025

Genes (6): ARRDC1 CD44 NFATC2IP RGS8 TNFRSF10C TRIM55
Column: media-6.csv--Unnamed_2026

Genes (5): AGPS CEP89 DPH7 RAB36 TNFRSF10B
Column: media-6.csv--Unnamed_2027

Genes (6): ACTN2 CD47 DNER EAF1 KDM2B ZNF341
Column: media-6.csv--Unnamed_2028

Genes (6): AOPEP BCL7C NCOR1 NKD1 SLC9A7 SUCLG2
Column: media-6.csv--Unnamed_2029

Genes (6): BPIFB1 FKBP6 NCOR2 PPFIA3 SUCLG1 TMEM87B
Column: media-6.csv--Unnamed_2030

Genes (6): DRC1 HINT2 MTRF1 SLC35B4 SLC45A3 TRIM24
Column: media-6.csv--Unnamed_2031

Genes (6): ATOH8 COPB2 IL36R MCEE STON2 TRAF4
Column: media-6.csv--Unnamed_2032

Genes (6): ABCG1 HELZ2 IL18R1 LOXL3 UTP4 WDR46
Column: media-6.csv--Unnamed_2033

Genes (6): ABHD1 CCIN CELSR1 KNDC1 LRP11 ZBTB22
Column: media-6.csv--Unnamed_2034

Genes (6): CD9 CDKL1 CREB3L3 ITPRIP LMTK1 SPRYD3
Column: media-6.csv--Unnamed_2035

Genes (6): BANF1 CAT CNOT12 FIBCD1 RGS6 ZNF276
Column: media-6.csv--Unnamed_2036

Genes (6): CD53 CIPC DCAF5 GPR37L1 RAB2B SORBS2
Column: media-6.csv--Unnamed_2037

Genes (6): COX4I2 DIXDC1 FGF18 NUP155 REEP6 RITA1
Column: media-6.csv--Unnamed_2038

Genes (6): ADGRG1 DPM2 GPT2 TANC1 TESMIN ZFYVE19
Column: media-6.csv--Unnamed_2039

Genes (6): FEZ2 FHDC1 INPP4B LNX1 UBE2Q2 ZNRF1
Column: media-6.csv--Unnamed_2040

Genes (6): FEZ1 GPR52 HSH2D LIN7A PLEKHA8 SSH2
Column: media-6.csv--Unnamed_2041

Genes (6): ABHD13 ARHGEF10 CNDP1 FCN3 IQGAP1 S1PR2
Column: media-6.csv--Unnamed_2042

Genes (6): ADAMTSL1 GFM1 NRP2 TIGD5 UNC119B ZNF592
Column: media-6.csv--Unnamed_2043

Genes (6): DNAJC5B IKBKE NRP1 POFUT3 PPFIBP2 SRSF11
Column: media-6.csv--Unnamed_2044

Genes (6): B3GNT9 KYAT1 MAPKAPK5 PEX11G SH3PXD2A TNS4
Column: media-6.csv--Unnamed_2045

Genes (6): ACVR2B CDC42BPA CGNL1 MICAL2 SCRT2 SYNGAP1
Column: media-6.csv--Unnamed_2046

Genes (6): B3GNT7 BHLHE40 CD84 CRACR2A FNIP1 RELT
Column: media-6.csv--Unnamed_2047

Genes (6): COQ10A GMPS GPR65 PIAS1 PPM1F SYTL1
Column: media-6.csv--Unnamed_2048

Genes (6): CD58 CDC14B KMT5C SOCS6 TMEM11 UBASH3B
Column: media-6.csv--Unnamed_2049

Genes (6): CDC14A NEURL3 PLCH2 PPFIBP1 SOCS2 TUBA1C
Column: media-6.csv--Unnamed_2050

Genes (6): FBXL20 GGH KCNG4 PYROXD2 SKIC3 TCAP
Column: media-6.csv--Unnamed_2051

Genes (6): AJUBA ASIC3 CFLAR PRPF18 SLC67A2 TTLL4
Column: media-6.csv--Unnamed_2052

Genes (6): CCN4 KCNB2 OFD1 SOCS5 THOC5 TOX2
Column: media-6.csv--Unnamed_2053

Genes (6): DISP1 MDC1 ORAI3 PLCD4 PROM1 YARS1
Column: media-6.csv--Unnamed_2054

Genes (6): FRMD5 IQCB1 KSR1 MMP20 PDXK RTN4IP1
Column: media-6.csv--Unnamed_2055

Genes (6): ANKRD13A LMNB2 MADD OLFM2 RANBP3 ZNF516
Column: media-6.csv--Unnamed_2056

Genes (6): CAV1 CD59 FCRLA NREP SACK1A TSC22D1
Column: media-6.csv--Unnamed_2057

Genes (6): ADTRP ARHGAP19 ASAP2 CASK MARF1 PTER
Column: media-6.csv--Unnamed_2058

Genes (6): ABHD14B EIF5B NR1I2 RBM17 STK16 TRIP12
Column: media-6.csv--Unnamed_2059

Genes (6): IPO13 PIGY PROZ TMEFF1 TRIP11 ZNF496
Column: media-6.csv--Unnamed_2060

Genes (6): GALR3 PGAP3 PPFIA1 SCARF1 SDC3 WHR1
Column: media-6.csv--Unnamed_2061

Genes (6): CAV2 CCKAR PHYKPL TRIP10 TTI1 ZNF503
Column: media-6.csv--Unnamed_2062

Genes (6): DEPDC5 LDB1 LRCH3 LY6D ODAD1 SLC43A1
Column: media-6.csv--Unnamed_2063

Genes (6): KDM4A KLHL22 PER3 RUNX2 SLC35D4 TRIP4
Column: media-6.csv--Unnamed_2064

Genes (6): GTF3C4 N4BP1 PER2 PKP4 SLC25A12 TMEM25
Column: media-6.csv--Unnamed_2065

Paper: PMC9901011 (part 8 of 9)
